Paper: PMC10905846
Source: Rummagene, which extracts columns of genes from supplementary tables. Genes are given as human symbols even where the study used another organism, and not in the table's order.

Column: 12884_2024_6353_MOESM1_ESM.docx-2-Placental_cytokines
Genes (7): IL13 IL18 IL1B IL2 IL5 IL6 TNF
